Paper: PMC8526205
Gene lists read by software from the paper's tables and supplementary files (Rummagene). Names were converted to human gene symbols, whatever the organism studied; row order is not kept.

Column: MI2021-6259381.nxml--Primer
Caption: and BIO-RAD CFX96 Real-Time PCR detector. The specific primer sequences used are listed in **Table 1**  List of primersGAPDHHMGB1TLR4NF-κBIL-1βIL-6IL-8IL-10TNF-α
Genes (6): GAPDH, HMGB1, IL10, IL1B, IL6, TLR4
